Paper: PMC10163124
Gene lists read by software from the paper's tables and supplementary files (Rummagene). Names were converted to human gene symbols, whatever the organism studied; row order is not kept.

Column: 10936_2022_Article_9894.nxml--Unnamed_0
Caption: results of the German-speaking and the Italian-speaking participants are presented in Tables 9 and **10**  Performance of Italian-speaking PWAs (P) and healthy controls (C): Count data (correct performance), percent accuracy, standard deviation, and statistical comparisons using Fisher’s exact test for count dataP1P2P3P4P5P6P7C1C2C3C4C5C6C7C8C9C10C11
Genes (10): C12orf57 C2 C3 C4A C5 C6 C7 C9 SLC10A4 SLC10A7
